Paper: PMC11697892
Source: Rummagene, which extracts columns of genes from supplementary tables. Genes are given as human symbols even where the study used another organism, and not in the table's order.

Column: 13046_2024_3254_MOESM2_ESM.xlsx-Table_S1-Table_S1_Antibodies_information
Genes (15): PPARGC1A, STAT3, CD44, BMI1, GAPDH, RB1, PROM1, MT-CO2, CDK6, GFAP, AKT1, TFAM, CYP3A5, EGFR, BBC3

Column: 13046_2024_3254_MOESM2_ESM.xlsx-Table_S4-Table_S4_Genes_and_Coefficients_for_GScore_construction
Genes (7): GLA, MSN, CLIC1, NTAN1, GUSB, TGIF1, DCTD
